Gene lists read by software from the paper's tables and supplementary files (Rummagene). Names were converted to human gene symbols, whatever the organism studied; row order is not kept.

Genes (11): DKK1 SOST TRAP COL1A1 IL6 TNF RUNX2 TNFRSF11B CTSK TNFSF11 IL17A
Column: fmed-08-672496.nxml--Gene
Caption: at higher levels in patients with normal BMD than in patients with low BMD (**Table 2**)  Gene expression levels in the atheroma plaques of atherosclerosis patients with normal and low BMDIL-1βIL-6IL-17ATNFRANKLOPGRANKL/OPGCOL1A1CTSKOCLTRAPCBFA1DKK1SOSTAdipoQAdipoR1

Paper: PMC8172790
